Paper: PMC10236617 (part 2 of 2)
Source: Rummagene, which extracts columns of genes from supplementary tables. Genes are given as human symbols even where the study used another organism, and not in the table's order.

Column: CAS-114-2596-s001.xlsx-S8-Unnamed_1
Caption: were used for analysis. Detailed information regarding the cell lines is provided in Table **S1**  Tables S1  Click here for additional data file
Genes (2449): AACS AAGAB AARS2 ABCA12 ABCA3 ABCB1 ABCC4 ABCD3 ABCE1 ABCF1 ABCF2-H2BK1 ABHD12 ABHD14A ABHD14A-ACY1 ABHD2 ABHD8 ABI2 ABLIM1 ABO ACAA2 ACAP2 ACBD5 ACBD7 ACER2 ACER3 ACOT11 ACOXL ACP5 ACSS1 ACTR3C ACTR5 ACTR8 ACVR2B ADAM10 ADAM22 ADAM28 ADAMTS14 ADAR ADARB2 ADAT3 ADCY5 ADCY6 ADCYAP1 ADD2 ADD3 ADGRB2 ADGRL1 ADNP2 ADO ADORA2A ADPGK ADSL ADSS2 AEN AFF1 AFF4 AGL AGMO AGO1 AGO3 AGPAT1 AGPAT3 AHDC1 AIFM1 AIRIM AK4 AK9 AKR1B1 AKT2 AKT3 ALDH18A1 ALDH1A2 ALDH1B1 ALDH5A1 ALDH6A1 ALDOC ALG10 ALG10B ALG11 ALG13 ALKBH1 ALKBH4 ALPK3 AMBRA1 AMER1 AMER3 AMIGO2 AMMECR1 AMN1 AMOT AMOTL1 ANAPC1 ANAPC4 ANGEL2 ANK2 ANKAR ANKFY1 ANKIB1 ANKRD17 ANKRD18B ANKRD22 ANKRD28 ANKRD39 ANKRD40 ANKRD44 ANKRD6 ANKS1A ANLN ANO10 ANO6 ANTXR1 AP1B1 AP1G1 AP1M1 AP1M2 AP1S1 AP1S2 AP2B1 AP2M1 AP3M1 AP3M2 AP5B1 AP5M1 APAF1 APBB1 APC APEX2 APH1B API5 APLP1 APOC1 APOL2 APOOL APTX ARB2A AREL1 ARFGEF3 ARHGAP11A ARHGAP17 ARHGAP32 ARHGAP33 ARHGAP45 ARHGAP5 ARHGEF11 ARHGEF12 ARHGEF25 ARHGEF38 ARHGEF9 ARID1B ARID2 ARID4A ARIH2 ARL15 ARL17B ARL6 ARL6IP6 ARL8B ARMC1 ARMC6 ARMC8 ARMCX2 ARMCX3 ARMH3 ARNT ARNT2 ARPP19 ASAH1 ASAH2B ASB3 ASB7 ASCL1 ASF1B ASIC2 ASPH ASPM ASRGL1 ASXL2 ATAD2 ATAD5 ATE1 ATF7 ATF7IP ATF7IP2 ATG13 ATG2B ATG4C ATG5 ATL3 ATOX1 ATP10B ATP11C ATP13A3 ATP1A1 ATP23 ATP2A2 ATP2A3 ATP5F1A ATP5MG ATP7B ATRAID ATRN ATRX ATXN1 ATXN10 ATXN1L AUNIP AURKA AURKB AZI2 AZIN1 B3GNT5 B4GALNT1 B4GALT5 B9D2 BAALC BACE1 BAG5 BAHD1 BASP1 BAZ1B BAZ2A BAZ2B BBS5 BBX BCAT2 BCKDHA BCKDHB BCL2 BCL2L1 BCL2L2-PABPN1 BCLAF1 BCORL1 BEND3 BEND7 BHLHA15 BICD2 BID BIRC5 BLMH BLOC1S5 BLOC1S6 BLTP2 BMAL1 BMI1 BMPR1A BMS1 BPGM BPNT1 BRAF BRD10 BRD3 BRD3OS BRD4 BRIP1 BRSK1 BRWD1 BRWD3 BSPRY BTBD3 BTBD7 BTBD9 BTG2 BTN2A1 BTN3A3 BTRC BUB1 BUB3 C11orf52 C12orf43 C14orf132 C15orf61 C17orf58 C17orf75 C18orf54 C19orf12 C1D C1GALT1 C1QTNF1 C1orf21 C1orf216 C1orf226 C20orf96 C21orf91 C2CD2L C2CD4A C2CD4B C3orf52 C4orf33 C5orf15 C5orf22 C5orf24 C5orf34 C9orf72 CA5B CA8 CAB39 CACNA1A CACNB3 CACUL1 CADPS2 CALCRL CAMK1 CAMLG CAMSAP2 CAND1 CANT1 CAPZA2 CARD8 CARHSP1 CASP3 CASP4 CASP8AP2 CAV1 CBFA2T2 CBL CBLL1 CBX5 CBX7 CCDC117 CCDC134 CCDC136 CCDC148 CCDC169 CCDC186 CCDC32 CCDC50 CCDC6 CCDC74B CCDC85C CCNA2 CCND3 CCNDBP1 CCNE1 CCNF CCNT1 CCNY CCP110 CD151 CD24 CD2AP CD83 CD9 CD99L2 CDC14A CDC14B CDC23 CDC25A CDC25B CDC27 CDC42BPA CDC42SE2 CDC45 CDC50B CDCA2 CDCA3 CDCA7L CDH2 CDH8 CDIN1 CDK12 CDK14 CDK18 CDK19 CDK20 CDK5R1 CDKN2C CDKN2D CELF2 CELF3 CEND1 CENPE CENPF CENPI CENPL CENPM CENPO CEP112 CEP152 CEP170 CEP41 CEP57L1 CEP72 CEP76 CEP78 CEP83 CEP97 CER1 CERS2 CERS6 CFAP20DC CFAP410 CFAP91 CFAP97 CFC1 CFDP1 CGNL1 CHAF1A CHCHD7 CHD1 CHD2 CHD6 CHD9 CHDH CHML CHMP4A CHMP4B CHMP4C CHN1 CHN2 CHRAC1 CHRM5 CHRNA5 CHRNB1 CHRNB2 CHST1 CHST2 CHST7 CHST8 CHSY1 CILK1 CINP CIP2A CKAP2 CKAP2L CLCN3 CLCN4 CLDN4 CLEC16A CLIP1 CLMN CLN6 CLPB CLSPN CLSTN1 CLSTN2 CMBL CMC4 CMIP CMPK1 CMTR1 CNFN CNKSR3 CNNM4 CNOT1 CNOT6 CNOT6L CNOT7 CNOT9 CNST CNTN1 CNTNAP2 CNTNAP3 CNTNAP3B COA3 COBL COG3 COG6 COL22A1 COLGALT1 COMMD10 COPA COPB2 COPS3 COQ3 COQ8A CORO1C CORO7 COTL1 COX15 CPD CPLANE1 CPLX2 CPNE3 CPOX CPSF2 CPT1C CR1L CRACDL CREB1 CREB3L2 CREBL2 CREM CRHR2 CRISPLD2 CRKL CRLS1 CRMP1 CRY1 CRYM CSDE1 CSKMT CSMD3 CSNK1G1 CSNK2A1 CSNK2A3 CSRNP3 CST4 CTBP2 CTDSP2 CTNND2 CTSF CTTNBP2NL CUL2 CUL4B CXADR CXXC4 CYB561D1 CYB561D2 CYB5R4 CYB5R5 CYFIP2 CYLD CYP2J2 CYP51A1 CYREN DAGLA DAP DAPK1 DARS2 DAZAP2 DBF4 DBF4B DBH DBT DCAF1 DCAF10 DCAF7 DCLK1 DCLK2 DCLRE1C DCP1A DCP2 DCTN4 DCTN5 DCUN1D1 DDB1 DDC DDHD2 DDI2 DDX18 DDX21 DDX3X DDX46 DDX6 DEGS1 DEK DELE1 DENND10 DENND11 DENND2B DENND6A DEPDC1 DERA DERL1 DFFA DFFB DGCR2 DGKG DGUOK DHCR24 DHRS11 DHX30 DHX33 DHX37 DHX40 DHX8 DIAPH1 DIAPH3 DICER1 DIPK1A DIPK2A DIRAS2 DIS3 DKK3 DLD DLL1 DMD DMRT2 DMTN DNA2 DNAAF4 DNAJB14 DNAJB4 DNAJC10 DNAJC13 DNAJC18 DNAJC21 DNAJC24 DNAJC25-GNG10 DNAJC3 DNAJC5 DNAJC6 DNAL1 DNALI1 DNPEP DOP1A DOP1B DOT1L DPAGT1 DPCD DPF1 DPH6 DPP10 DPP8 DPY30 DPYD DPYSL5 DR1 DSCC1 DSTYK DTD2 DTL DTNA DTX3 DTX3L DUSP4 DUSP6 DUT DYDC2 DYNC1I1 DYNLL2 DYRK3 DYRK4 E2F2 E2F3 E2F8 EAF1 EAF2 EARS2 ECD EDC3 EEA1 EED EEF2K EEIG2 EFCC1 EFR3A EFR3B EGLN1 EID1 EID2B EIF1AX EIF2AK2 EIF2AK4 EIF4E EIF4ENIF1 EIF4G1 EIF4G3 EIF5 EIF5AL1 ELAPOR2 ELAVL4 ELF1 ELF3 ELMOD3 ELP1 EMC3 EMG1 EMSY ENAH ENOX2 ENPP1 ENPP2 ENPP4 ENTPD8 ENTREP2 EPAS1 EPB41 EPHA4 EPHA7 EPM2AIP1 EPN2 ERBB2 ERC1 ERCC4 ERCC6L ERCC8 ERLIN1 ERMAP ERMP1 ERO1A ESCO2 ESPL1 ESRRG ETNK1 ETV3 ETV6 EXD2 EXO1 EXOC4 EXOC6 EXOC7 EXPH5 EXT2 EXTL2 EXTL3 EYA3 FA2H FAABTP FAAH FADS1 FADS2 FAH FAM110C FAM111A FAM111B FAM114A2 FAM120A FAM120C FAM133B FAM13A FAM168A FAM171A1 FAM171B FAM199X FAM217B FAM222A FAM227B FAM3C FAM76B FANCB FANCC FANCI FANCM FAR2 FARP2 FASTKD2 FASTKD3 FASTKD5 FBXL14 FBXL15 FBXL17 FBXL18 FBXL8 FBXO21 FBXO28 FBXO38 FBXO4 FBXO41 FBXW11 FBXW2 FBXW7 FDFT1 FEM1B FEN1 FGD1 FGD4 FGF14 FGFR1 FH FHAD1 FIBP FIG4 FIGN FITM2 FKBP10 FKBP1C FKBP2 FLNC FLOT2 FLVCR1 FMC1-LUC7L2 FMN1 FMN2 FNDC3A FNIP2 FOCAD FOXA2 FOXJ1 FOXK2 FOXM1 FOXN2 FOXN3 FOXRED2 FRK FRMD3 FRRS1 FRS2 FSD1 FSD1L FSTL5 FTO FUBP1 FUBP3 FUT4 FUT8 FXYD6 FYTTD1 FZD1 FZD5 G2E3 G3BP2 GAB1 GABARAPL2 GABPA GABRA3 GABRB3 GADD45G GALK2 GALNT11 GALNT12 GALNT18 GALNT2 GALNT6 GAPVD1 GATAD2B GATB GBF1 GBP1 GCA GCC1 GCDH GCH1 GCHFR GCLM GCNT1 GCNT2 GCSAM GDAP1 GDE1 GDF11 GEMIN4 GFI1 GGA2 GGCX GGT7 GHDC GIN1 GINS2 GINS3 GIPC2 GIT2 GJC3 GLB1L2 GLCCI1 GLCE GLS2 GMEB1 GMFB GMNN GMPR2 GNA12 GNA14 GNAQ GNG12 GNL3L GOLGA3 GOLGA8N GOLPH3L GOLT1A GORASP2 GOSR1 GOT2 GP2 GPATCH11 GPATCH2 GPATCH2L GPATCH8 GPBAR1 GPC2 GPD2 GPM6B GPN1 GPN3 GPNMB GPR107 GPR155 GPR158 GPR160 GPR3 GPRASP3 GPSM2 GPSM3 GRAP2 GRB14 GRB2 GRHL3 GRIK3 GRK2 GRP GRWD1 GSE1 GSK3B GTF2A1 GTF2H1 GTF2I GTF2IRD2 GTF3C4 GTPBP8 GTSE1 GUCY1A1 GXYLT1 H1-10 H2AC20 H2BC13 H4C15 HACE1 HARBI1 HAUS2 HAUS7 HCFC2 HCN3 HDAC2 HDAC9 HEATR1 HEATR5A HEG1 HELZ HEMK2 HEPACAM2 HERC3 HERPUD2 HIF1A HIF1AN HIP1 HIPK1 HIPK2 HIVEP2 HK1 HLA-A HLA-B HLA-C HLA-DPA1 HLA-G HMG20A HMGCR HMGCS1 HMGN5 HMGXB4 HNRNPA3 HOMEZ HOOK1 HOXA11 HOXA13 HOXA6 HOXA9 HOXB8 HOXC6 HOXD12 HOXD8 HPS3 HPS6 HPSE HS3ST1 HS3ST3A1 HS3ST3B1 HSD17B12 HSD17B4 HSF2 HSP90AA1 HSPA2 HSPA9 HSPB8 HTT HUNK HYCC1 HYCC2 HYKK ICE1 IDI1 IDS IFI27L2 IFNAR2 IFNLR1 IFT25 IFT46 IFT54 IFT56 IFT57 IGFLR1 IKBKB IKBKE IL17D IL1RAP ILRUN IMP4 IMPA1 IMPDH1 INCENP INIP INPP5B INPP5K INPPL1 INSIG1 INSM1 INTS14 INTS2 INTS8 INTS9 INVS IPO8 IPO9 IQCB1 IRAK4 ISX ITGAV ITGB1BP1 ITGB6 ITM2C ITPR2 ITPRID1 ITPRIPL1 JADE1 JADE2 JAGN1 JAKMIP1 JAKMIP2 JPH1 JTB KALRN KANSL3 KARS1 KAT2B KAT6A KAT6B KATNAL1 KATNAL2 KBTBD3 KBTBD4 KBTBD8 KCNB2 KCNC4 KCND2 KCND3 KCNH6 KCNH7 KCNIP3 KCNJ2 KCNJ6 KCNK10 KCNK9 KCNMB2 KCNQ3 KCTD10 KCTD16 KCTD17 KCTD20 KCTD3 KCTD9 KDM1B KDM4A KDM5A KDM5C KDM6A KDM8 KDSR KGD4 KHDRBS2 KHDRBS3 KHK KIAA0232 KIAA0319 KIAA1549L KIAA1586 KIAA1958 KIDINS220 KIF11 KIF14 KIF18A KIF18B KIF1B KIF1C KIF20A KIF20B KIF21B KIF24 KIF26B KIF2A KIF2C KIF3C KIF4A KIF5B KIF5C KIFBP KIT KLF12 KLHDC10 KLHDC3 KLHDC7A KLHL11 KLHL12 KLHL15 KLHL18 KLHL20 KLHL26 KLHL34 KLHL41 KLHL8 KLHL9 KLRC2 KLRC3 KMT2E KNL1 KPNA3 KPNA5 KPNB1 KRAS KRT80 KTI12 KYAT1 LAMTOR4 LANCL1 LANCL3 LAPTM4B LAPTM5 LARGE1 LARP1 LARS2 LBX2 LCK LCLAT1 LCMT1 LCOR LCORL LDAF1 LDHA LDHB LDLRAD4 LDOC1 LEMD3 LGALS14 LGALS8 LGR4 LIMA1 LIMCH1 LIMD1 LIMK2 LIMS2 LIN52 LIN7C LIPE LIPG LIPH LIPT2 LITAF LIX1L LMAN1 LMBRD2 LMF1 LMNB2 LNPEP LONRF1 LPIN1 LPIN2 LPIN3 LPL LPP LRCH3 LRFN2 LRFN3 LRIG2 LRP12 LRP8 LRRC28 LRRC34 LRRC49 LRRC8B LRRC8C LSAMP LSS LTN1 LXN LY75 LYN LYRM4 LYSMD1 LYZ LZTS3 MACC1 MAD2L1 MAF MAGEA11 MAGEC1 MAGED1 MAGED4 MAGI1 MAGIX MAGT1 MAML3 MAN1A1 MAN1A2 MAN2A1 MAOA MAP1A MAP3K12 MAP3K14 MAP3K20 MAP3K9 MAP6 MAP9 MAPK1 MAPK1IP1L MAPK6 MAPK9 MAPKAPK2 MAPKBP1 MAPRE2 MAPRE3 MARCHF4 MAST2 MASTL MAT2B MATCAP2 MATR3 MAVS MAZ MB21D2 MBD2 MBD5 MBNL3 MBP MBTPS2 MC1R MCF2L2 MCM10 MCM2 MCM3AP MCM5 MCM6 MCM9 MCMBP MCOLN3 MCPH1 MCTP2 MCTS2 MCUB MCUR1 MED14 MED20 MED21 MED23 MED26 MEF2A MEGF11 MELK MELTF MEOX2 MEST METAP2 METTL2A METTL2B METTL4 MFAP3 MFN1 MGA MGAT3 MGAT4A MGAT5 MGRN1 MGST1 MGST2 MICAL3 MICB MIEF1 MINDY1 MINDY4 MIS12 MKI67 MKLN1 MLEC MMGT1 MMP10 MMP11 MMP16 MMS22L MOAP1 MOB1A MON1B MON2 MORC4 MPP1 MPP7 MPZL1 MRAS MREG MRM1 MRM2 MRPS14 MRPS6 MRTFB MS4A8 MSH2 MSH6 MSI2 MSMO1 MT1A MTBP MTCL3 MTFP1 MTFR1 MTHFD2L MTMR1 MTMR2 MTMR4 MTREX MTX3 MUC1 MUC12 MUC13 MUC20 MX2 MYADM MYB MYBL2 MYCBP MYCL MYDGF MYH10 MYO5A MYO5B MYORG MYRIP MYT1 MZT1 NAAA NACC1 NACC2 NAGA NALF1 NAPB NARS2 NAT1 NAV1 NBDY NBEA NBPF6 NCAM1 NCAPD3 NCAPG NCAPH NCBP1 NCBP2 NCDN NCKAP1 NCOA2 NCOA5 NCOA7 NCR3LG1 NDC1 NDE1 NDEL1 NDFIP1 NDRG4 NDST1 NDST4 NDUFS1 NEIL3 NEK2 NEK4 NELL2 NEMP2 NEO1 NEU3 NEURL1 NEURL1B NFASC NFATC3 NFE2L2 NFKB1 NFS1 NFYA NGF NHS NHSL3 NIPA1 NIPAL1 NIPAL3 NIPSNAP2 NKAIN2 NKRF NKX3-1 NLK NME1-NME2 NME2 NME4 NNT NOL4 NOP9 NOTCH4 NOVA1 NPM2 NPM3 NPTXR NR0B1 NR0B2 NR2C2 NR2F1 NR3C1 NR4A2 NR6A1 NRCAM NRDE2 NRF1 NRG4 NSD1 NSD2 NSD3 NSF NSUN3 NT5DC3 NTM NUAK1 NUCKS1 NUCLEOLIN NUDCD1 NUDCD3 NUDT14 NUDT3 NUFIP2 NUMB NUP155 NUP160 NUP188 NUP210 NUP62CL NUP98 NXPE2 NXPE3 OAT OAZ2 OBI1 OGDH OGFOD2 OMA1 OPA3 OR51E1 OR51E2 ORC1 OSBP OSBP2 OSBPL7 OSBPL8 OSGEPL1 OSGIN2 OTULIN OXCT1 P3H2 P3H3 PABPC1 PACC1 PACSIN1 PAFAH1B1 PAGR1 PAH PAIP2B PAK2 PAK6 PANK2 PANX1 PAQR7 PARD6B PARM1 PARN PARP1 PARP4 PARP8 PARPBP PARVG PBK PBRM1 PBX1 PCCB PCDH20 PCDHAC2 PCDHB11 PCDHB16 PCDHB2 PCDHB8 PCDHGA1 PCDHGA10 PCGF5 PCNX1 PCSK2 PCSK7 PCYT1B PDAP1 PDE11A PDE12 PDE4B PDE7A PDGFB PDIK1L PDK1 PDK4 PDLIM5 PDP2 PDPK1 PDSS2 PDZD4 PDZD8 PDZRN3 PEAK1 PELI2 PEMT PER2 PEX5 PEX5L PEX6 PFAS PFKFB4 PFKM PFN2 PGAM1 PGAM4 PGAP1 PGBD1 PGBD5 PGM1 PGM2 PHACTR2 PHACTR4 PHC2 PHF19 PHF6 PHF8 PHLPP1 PHLPP2 PHTF1 PHTF2 PIAS2 PIAS3 PID1 PIF1 PIGY PIK3C2A PIK3C2B PIK3CB PIK3R1 PIK3R3 PIKFYVE PIMREG PIP4K2B PIP5K1A PIPOX PISD PJA2 PKD2L1 PKIA PKNOX1 PLA2G15 PLA2G6 PLAGL1 PLB1 PLBD1 PLCB1 PLCG2 PLCL1 PLCXD1 PLEKHA2 PLEKHA3 PLEKHA5 PLEKHA6 PLEKHF2 PLEKHG3 PLK1 PLPP3 PLPP6 PM20D2 PMPCB PNPLA8 PNPT1 PODXL POF1B POLA1 POLA2 POLD1 POLH POLK POLR1A POLR1E POLR2D POLR2J3 POLR3A POLR3C POM121 POMK PON3 POP1 POR POTEI POU2F2 POU4F1 POU6F2 PPA2 PPFIA3 PPFIBP1 PPFIBP2 PPIA PPIF PPIL1 PPIP5K2 PPM1B PPM1K PPOX PPP1R12B PPP1R14C PPP1R1B PPP1R1C PPP1R3D PPP1R3E PPP1R3F PPP2R1A PPP2R5E PPP3CA PPP4R1 PPP4R3B PPP6R1 PPT1 PRB3 PRCP PRDM11 PRICKLE2 PRKAA1 PRKAR1B PRKCA PRKCE PRKD3 PRKX PRMT2IP PRMT6 PROM1 PROSER1 PRPF38A PRPF8 PRPS1 PRPS2 PRR11 PRR15L PRR3 PRR36 PRR4 PRR5 PRRG1 PRTFDC1 PRXL2C PSMD5 PTAR1 PTBP2 PTCHD4 PTDSS1 PTGER4 PTMS PTPN1 PTPN13 PTPN20 PTPN9 PTPRA PTPRK PTPRN2 PTPRZ1 PUM2 PURA PUS7L PWWP2A PXMP2 PYROXD2 QPCT QPCTL QPRT QSER1 QTRT1 QTRT2 RAB11FIP2 RAB11FIP3 RAB11FIP5 RAB12 RAB15 RAB19 RAB21 RAB25 RAB26 RAB30 RAB33B RAB39A RAB39B RAB3B RABEP2 RABGAP1 RABGGTB RABIF RAC2 RACGAP1 RAD1 RAD23B RAD51AP1 RAD54B RAD54L RAD54L2 RALGAPA2 RALGAPB RANBP10 RANBP17 RAP1GDS1 RAPGEF1 RAPGEF2 RAPGEF4 RAPGEF5 RAPGEF6 RASA1 RASA4 RASAL1 RASAL2 RASGEF1B RASIP1 RASSF1 RASSF5 RASSF6 RAVER2 RBBP4 RBFOX1 RBFOX2 RBM11 RBM12 RBM12B RBM23 RBM27 RBM38 RBMX RBMXL1 RBP5 RBSN RC3H2 RCAN3 RCBTB2 RCC1L RCN2 RCOR2 RECQL REEP2 REL RELCH REPIN1 RERE RET REV3L RFTN1 RFX3 RFX5 RFX7 RFXAP RGPD5 RGS17 RGS19 RGS4 RGS7 RGS7BP RHOBTB2 RHOBTB3 RIC1 RIC8B RIF1 RIMKLA RIMS2 RIPOR2 RLIM RMI1 RNASEH1 RNF10 RNF168 RNF170 RNF182 RNF183 RNF20 RNF38 RNF41 RNF8 RO60 ROBO2 ROCK2 ROM1 ROR2 RORA RPA3 RPL17-C18orf32 RPL27 RPRD2 RPS6KC1 RRM1 RRM2 RRM2B RRP15 RRP1B RSBN1 RSBN1L RSF1 RTL5 RTL6 RTL8B RTN4 RUBCN RUMY2 RUMY4 RUNX1 RUNX1T1 RXYLT1 S100Z SACK1F SACS SALL2 SAMD1 SAMD12 SAMD4B SAMD8 SAMD9 SANBR SAP30L SARAF SASS6 SAT2 SAV1 SBF2 SC5D SCAMP5 SCAPER SCD SCFD2 SCG2 SCG5 SCGN SCLY SCMH1 SCN2A SCN3A SCN8A SCNN1B SCNN1G SCOC SCPEP1 SCRN1 SDAD1 SDF2L1 SDHAF3 SDK1 SDK2 SDR16C5 SDR42E1 SEC22B SEC22C SEC23IP SEC24A SEC24B SEC24C SEC61A2 SELENBP1 SELENOF SELENOM SELENON SEMA3A SEMA3E SEMA4D SEMA4F SENP1 SENP2 SEPTIN8 SETD2 SEZ6L SF3A1 SFMBT1 SFT2D1 SFXN1 SFXN5 SGCB SGK1 SGO1 SGO2 SGPP1 SH2B3 SH3BGRL SH3BP4 SH3GL2 SH3GLB1 SH3PXD2A SHCBP1 SHISA2 SHISAL1 SHOC2 SHPRH SHROOM2 SHROOM3 SIK2 SIKE1 SIMC1 SIN3A SIN3B SIPA1L3 SIX2 SKAP2 SKOR1 SKP2 SLC10A7 SLC11A2 SLC12A2 SLC13A3 SLC16A13 SLC16A7 SLC19A2 SLC1A1 SLC1A5 SLC23A2 SLC25A17 SLC25A19 SLC25A23 SLC25A24 SLC25A26 SLC25A32 SLC25A42 SLC25A44 SLC26A9 SLC27A2 SLC27A4 SLC29A1 SLC30A9 SLC35A2 SLC35B4 SLC35D1 SLC35G1 SLC35G2 SLC36A4 SLC39A1 SLC39A14 SLC39A6 SLC39A8 SLC44A1 SLC45A4 SLC4A7 SLC51B SLC5A12 SLC61A1 SLC66A3 SLC6A6 SLC71A1 SLC71A2 SLC7A6 SLCO3A1 SLF1 SLIT1 SLITRK6 SLMAP SLX1B SMAD1 SMAD4 SMAD5 SMARCA5 SMARCC1 SMC1A SMC2 SMC4 SMCO4 SMCR8 SMG7 SMIM15 SMIM31 SMNDC1 SMOC1 SMOC2 SMPD3 SMTN SNCA SNCAIP SNCG SNN SNTB1 SNX15 SNX17 SNX29 SOAT1 SOAT2 SOCS4 SOCS5 SORBS1 SORBS2 SORL1 SOS1 SOX5 SP1 SP4 SP6 SPACA4 SPAG1 SPART SPATA6L SPECC1 SPECC1L SPIDR SPIN4 SPINT2 SPOCK2 SPPL2A SPR SPRED1 SPRING1 SPRR1A SPRTN SPTB SPTBN2 SPTSSA SPTY2D1 SQLE SRCAP SREBF1 SREBF2 SRGAP1 SRGAP2 SRGAP2B SRGAP2C SRPK2 SRPRA SRRM4 SRSF8 SSH2 SST SSX2IP ST18 ST20-MTHFS ST3GAL2 ST3GAL3 ST6GAL1 ST6GALNAC1 ST6GALNAC4 ST7L ST8SIA5 STAG1 STAG2 STAMBPL1 STARD4 STARD7 STAU1 STIL STK10 STK26 STK3 STON2 STRA6 STRADB STRN STS STX17 STX19 STXBP5 STXBP5L STYK1 SUCLA2 SUCO SUMO3 SUPT6H SURF4 SUSD4 SUV39H1 SUZ12 SV2A SV2B SVOP SWAP70 SYBU SYK SYNCRIP SYNE1 SYNJ2BP SYNM SYT1 SYT11 SYT13 SYT17 SYT5 SYTL5 TAAR1 TAB1 TADA2B TAF11 TAF5 TAF5L TAF8 TAF9B TAFA5 TAGLN3 TANC2 TANGO6 TAP2 TASOR2 TASP1 TATDN2 TBC1D13 TBC1D30 TBC1D5 TBL1X TBPL1 TBXAS1 TCF12 TCF4 TCP11L1 TCTN2 TDP2 TDRD7 TEC TECPR1 TEFM TENM3 TENT4A TENT4B TENT5C TERF1 TESMIN TET2 TET3 TEX261 TFAM TFCP2L1 TFDP1 TFDP2 TFEB TFIP11 TGFB3 TGFBR1 TGFBRAP1 TGM3 TGOLN2 TGS1 THAP2 THG1L THPO THSD7A THUMPD1 TIAM1 TICRR TIFA TIMM17A TIPE1 TIRAP TJP3 TLE4 TLE5 TLN2 TLR4 TM7SF3 TM9SF4 TMC5 TMED9 TMEM106C TMEM109 TMEM11 TMEM125 TMEM127 TMEM140 TMEM164 TMEM167A TMEM169 TMEM170B TMEM176B TMEM178B TMEM191B TMEM216 TMEM237 TMEM263 TMEM267 TMEM38B TMEM51 TMEM63A TMEM63C TMEM65 TMEM74 TMEM87A TMEM8B TMF1 TMLHE TMPO TMSB15A TMSB15B TMTC2 TMTC3 TMX1 TMX3 TMX4 TNFAIP8 TNFRSF11A TNFRSF19 TNFSF10 TNFSF13 TNIK TNIP1 TNR TNRC6A TNRC6B TNRC6C TNS2 TNS3 TOMM34 TOMM40L TOMM5 TOP2A TOPBP1 TOPORS TOR1AIP1 TOR1B TOX TOX2 TOX3 TP53BP1 TP53I11 TP53I3 TP53RK TP73 TPCN1 TPD52 TPH1 TPM3 TPX2 TRAF5 TRAK1 TRAM1 TRAPPC10 TREML2 TRERF1 TRIM2 TRIM25 TRIM32 TRIM35 TRIM36 TRIM44 TRIM59 TRIM68 TRIM69 TRIP11 TRIP12 TRMT10B TRMT2B TRNP1 TROAP TRPA1 TRPC1 TRRAP TSC22D1 TSHZ2 TSPAN12 TSPAN17 TSPAN3 TSPAN31 TSPAN33 TSPYL1 TSPYL4 TTBK2 TTC23 TTC32 TTC5 TTC9C TTK TTLL12 TTLL7 TUBA1A TUBA1B TUBA8 TUBD1 TUBGCP4 TULP4 TVP23B TWF1 TWSG1 TXNDC15 TXNDC16 TXNRD1 TYMS TYSND1 TYW1 TYW1B UBA5 UBA6 UBE2N UBE2QL1 UBE2W UBE3C UBE4A UBL3 UBQLN2 UBR1 UBXN2B UBXN8 UCK2 UCN3 UGDH UHRF1 UNC13B UNC50 UNC79 UNG UNKL UPF2 URB2 USB1 USP13 USP14 USP18 USP2 USP22 USP24 USP37 USP39 USP49 USP53 USP6NL USP9X UTP20 UTP23 UTRN UVRAG VAMP1 VAMP7 VANGL1 VANGL2 VCL VEPH1 VIL1 VOPP1 VPS36 VPS45 VPS53 VWA5A VWA5B2 VWDE VWF WBP1L WDCP WDFY3 WDR17 WDR25 WDR3 WDR35 WDR36 WDR41 WDR43 WDR47 WDR6 WDR72 WDR76 WFDC3 WIPF2 WLS WNK1 WNT11 WRAP73 WSB1 WWC1 WWOX XK XKR6 XKR7 XPNPEP3 XPO4 XPO7 XRCC5 XRCC6 XRN1 XRN2 YIPF6 YPEL2 YTHDF1 YWHAB YWHAE ZBED1 ZBED6 ZBTB12 ZBTB18 ZBTB21 ZBTB33 ZBTB34 ZBTB6 ZBTB7C ZC3H12C ZC3H14 ZC3H6 ZC3HAV1L ZC4H2 ZCCHC10 ZCCHC14 ZCCHC17 ZCCHC4 ZDBF2 ZDHHC13 ZDHHC2 ZDHHC5 ZFAND6 ZFP30 ZFP41 ZFYVE16 ZGRF1 ZHX1 ZHX3 ZKSCAN8 ZMAT3 ZMAT4 ZMYM4 ZMYM6 ZMYND11 ZNF142 ZNF148 ZNF180 ZNF215 ZNF219 ZNF22 ZNF227 ZNF229 ZNF24 ZNF25 ZNF281 ZNF282 ZNF292 ZNF322 ZNF395 ZNF407 ZNF41 ZNF45 ZNF484 ZNF486 ZNF488 ZNF496 ZNF503 ZNF507 ZNF516 ZNF526 ZNF543 ZNF551 ZNF555 ZNF595 ZNF608 ZNF609 ZNF615 ZNF618 ZNF620 ZNF629 ZNF641 ZNF646 ZNF649 ZNF652 ZNF654 ZNF66 ZNF684 ZNF689 ZNF71 ZNF746 ZNF747 ZNF782 ZNF800 ZNF81 ZNF821 ZNF827 ZNF853 ZNG1F ZSCAN5A ZSWIM5 ZSWIM6 ZWILCH

Column: CAS-114-2596-s001.xlsx-S8-Unnamed_2
Caption: were used for analysis. Detailed information regarding the cell lines is provided in Table **S1**  Tables S1  Click here for additional data file
Genes (199): ABCF2-H2BK1 ABHD2 ACP3 ACSS2 ADD3 ADGRF5 ADPGK ADSS2 AGO3 AK4 AKT3 ANKMY2 ANLN ARHGDIB ARL15 ARMC2 ARMC8 ATP7A ATP7B B4GALT6 BAHCC1 BCL2L11 BCL2L2-PABPN1 BCORL1 BEND6 BMAL2 C1D CALML4 CAMK4 CAMKV CCDC127 CDC50B CDH11 CDKL1 CDPF1 CEP57L1 CFAP298-TCP10L CHAF1A CHRNA5 CHST1 CIMIP2C CLDN11 CLMN CLSTN3 CMTM1 COQ3 CRIPTO CXCL1 CYB5R4 CYP24A1 DAP DCAF4 DDI2 DDX21 DICER1 DISP2 DNAJB14 DNM3 DOCK9 DOK4 DTL EIF2B2 EIF3CL ELF3 ELOVL6 ESR1 FAAP24 FAM185A FARP2 FHIT GINS2 GNG12 GRAP2 GTF2H2C GVQW3 GXYLT1 GYS1 H1-4 H1-5 H2AC13 H2AC17 H2AC18 H2AC20 H2AC7 H2BC12L H2BC8 H4C11 H4C4 HAS2 HIPK1 HNMT HSF4 HUNK HYPK IFITM2 IMMP1L IMMP2L INPP5D ITGB6 ITLN2 KAT2B KCNK1 KDSR KHDRBS3 KIAA1328 KIF1C KREMEN1 LAMB2 LBH LDAF1 LIN37 LOC102724594 LOXL2 LRP6 LRRC8E LYSMD4 MBD2 MCCC1 MCUB MEGF11 MPP1 MYB MYH7B NACC2 NELL1 NFKBIE NGF NKD1 NMB NME1-NME2 NME2 NRGN NRN1 NTF3 OAZ3 PARVB PDZD2 PGBD2 PHACTR2 PHKA2 PIK3C3 PLSCR5 PMF1-BGLAP POLA2 POU2F2 PPP1R1B PPT2 PROM1 PRTFDC1 PUS3 QSER1 RAB40B RASSF5 RAVER2 RNASET2 RPL17-C18orf32 RPS6KL1 RRM2 S100Z SDR42E1 SERPINB1 SH2D4A SIPA1 SLC12A2 SLC1A1 SLC46A1 SNURF SOS1 SP5 SPP1 STAP2 STYK1 SYNJ2BP-COX16 TECPR2 TIGAR TLE4 TMC5 TMEM160 TOMM40L TOMM5 TRAPPC10 TRDMT1 TRERF1 TRIM14 TRIM35 TST TTC12 UHRF1 VIL1 VSIG10L WDR41 XYLB ZBED1 ZC2HC1C ZNF527 ZNF618 ZNF780B ZNF790 ZNF827

Column: CAS-114-2596-s001.xlsx-S9-Unnamed_1
Caption: were used for analysis. Detailed information regarding the cell lines is provided in Table **S1**  Tables S1  Click here for additional data file
Genes (232): ABCF1 ACBD5 ADPGK ADSL AMN1 ANGEL2 ANKIB1 ANO6 AP1S2 AP5M1 APAF1 ARB2A AREL1 ARIH2 ASB7 ASF1B ATAD2 ATF7 ATG5 ATP23 ATP7B AURKA B9D2 BCL2L1 BCL2L2-PABPN1 BLOC1S6 BLTP2 C2CD2L C5orf34 CARHSP1 CBX5 CDC25B CDCA3 CDK19 CEP72 CFAP298-TCP10L CFDP1 CHCHD7 CHMP4B CLDN4 CNST CPD CREM CSDE1 CTTNBP2NL CXADR CYB561D2 CYB5R4 DAZAP2 DBF4 DCAF1 DCLRE1C DCTN5 DDX18 DDX21 DDX3X DGUOK DHX8 DIS3 DNAJC21 DNAJC6 DNPEP DPAGT1 DR1 DTL EAF1 ELF3 EMG1 ERMP1 ETV3 EYA3 FAR2 FASTKD5 FBXL15 FBXO38 FBXO4 FBXW11 FEN1 FIBP FKBP2 FMC1-LUC7L2 FRK FUBP3 G2E3 GAPVD1 GDAP1 GLS2 GPATCH2L GRWD1 GSE1 GSK3B GTF2H1 GTSE1 HDAC9 HEATR1 HIP1 HIPK1 IFT25 IKBKB INCENP INPP5B INTS9 IPO8 ITGB1BP1 ITGB6 KCNC4 KCTD10 KDM5A KDSR KIF18B KLHL18 KLHL20 KPNB1 KRT80 KTI12 LAMTOR4 LDHA LIN52 LRP8 LRRC49 LYN MAPK1IP1L MAPRE2 MASTL MAZ MBD2 MEST METTL2B MFAP3 MIEF1 MLEC MON1B MRM2 MTBP MTHFD2L MTX3 NCBP1 NCBP2 NCDN NDC1 NDE1 NFYA NIPAL3 NLK NR4A2 NSD2 NUP155 NUP210 ORC1 PABPC1 PAGR1 PANK2 PARN PDAP1 PDIK1L PFKM PGAM1 PNPLA8 POLD1 POLR1A PPFIBP1 PRKAA1 PRKAR1B PRMT2IP PRPF38A PRR11 PRR3 PTMS PTPN1 RABGAP1 RABGGTB RACGAP1 RBBP4 RECQL RELCH RMI1 RPA3 RPL27 RSBN1L RTN4 SARAF SASS6 SDAD1 SEC24C SENP1 SGO2 SHOC2 SIN3A SKAP2 SLC25A44 SLC35A2 SLC39A1 SLF1 SMNDC1 SPINT2 SPR SRGAP2C SRPRA STIL STRN SYNCRIP TASP1 TBPL1 TDP2 THG1L TMEM11 TMEM127 TMEM164 TMEM63A TMEM87A TOR1AIP1 TPM3 TPX2 TRAPPC10 TRERF1 TRIM35 TRIP12 TRPC1 TYW1 TYW1B USP39 UTP23 UVRAG VAMP1 WBP1L WDR3 WIPF2 XKR7 YWHAB ZDHHC5 ZNF180 ZSCAN5A
